Paper: PMC5504974
Source: Rummagene, which extracts columns of genes from supplementary tables. Genes are given as human symbols even where the study used another organism, and not in the table's order.

Column: ijmm-40-02-0303.nxml--UniqueID
Caption: also found 15 genes significantly regulated by estrogen treatment in the MTDH-deficient ECC1 cells (**Table IV**)  MTDH negatively regulated gene expression regulated by estrogen in MTDH-deficient ECC1 cells (p<0.001 and fold-change ≥2 or ≤–2)ANO1GDPD5HES2CILPRHOUKCNF1ESPNMXRA5CRISPLD2LOC645638MT2AALPK2SAT1CTGFCYR61
Genes (14): ANO1, ESPN, HES2, RHOU, GDPD5, CRISPLD2, SAT1, MT2A, ALPK2, CCN2, MXRA5, CILP, KCNF1, CCN1
